Source: Rummagene, which extracts columns of genes from supplementary tables. Genes are given as human symbols even where the study used another organism, and not in the table's order.

Genes (28): ANAPC1, ANKK1, ANKRD36, ARHGAP23, ARHGAP5, BRAF, CPAMD8, CSPG4, CTAGE6, CWC27, EGFR, ESX1, FAM25C, FOXD4L3, GPR50, HCAR3, HYDIN, KIF20B, KMT2C, KRAS, MUC5B, NPAP1, OR6N1, PCDH10, RPS15, TAS1R1, TRIM48, TRIM49C
Column: mmc3.xlsx-oncodriveCLUST-Supplementary_Data_2-1_Significantly_mutated_genes_identified_through_OncodriveCLUST

Genes (53): ACVR1B, AKR1E2, ANK2, ANKRD12, APC, ARHGEF5, ARID4A, BRAF, CDH10, CMTR2, COL4A5, COL5A3, CRB1, CYP21A2, E2F3, EGFR, FAM25C, FLG2, FMO2, GPS2, HSPA6, HSPG2, IDO2, IMP4, KALRN, KRAS, KRT76, LRP1B, MED12, MRC2, NF1, PPP2R5D, PRAG1, PTPA, RBM10, RGPD3, RPL5, RPS15, RPS3A, RRAS2, SACK1C, SCN5A, SGSM2, SLC8A1, SNX30, SORCS3, TBC1D9B, THRB, TMEM181, TP53, UGT1A9, VCF2, WAC
Column: mmc3.xlsx-oncodriveFM-Supplementary_Data_2-2_Significantly_mutated_genes_identified_through_Oncodrive-FM

Genes (51): ACVR1B, AKR1E2, ANK2, ANKRD12, APC, ARHGEF5, ARID4A, BRAF, CDH10, CMTR2, COL4A5, COL5A3, CRB1, CYP21A2, E2F3, EGFR, FLG2, FMO2, GPS2, HSPA6, HSPG2, IDO2, IMP4, KALRN, KRAS, KRT76, LRP1B, MED12, MRC2, NF1, PPP2R5D, PTPA, RBM10, RGPD3, RPL5, RPS15, RPS3A, RRAS2, SACK1C, SCN5A, SGSM2, SLC8A1, SNX30, SORCS3, TBC1D9B, THRB, TMEM181, TP53, UGT1A9, VCF2, WAC
Column: mmc3.xlsx-oncodriveFM-Unnamed_1

Genes (81): ABCA1, ABCA4, ACADS, ADA2, AFG2A, AGA, ALOXE3, ATP6V0A4, B4GALT7, BBS4, BSCL2, CCNO, CDH23, CEP112, CNGA1, COL7A1, DMGDH, DNMBP, DYSF, ETFDH, EYS, FBXL4, FLG, FMO3, GALNS, GATA4, GFM1, GJB2, GJB3, GLA, GLDC, GPNMB, HADHA, HOGA1, KASH5, KCNQ1, LDLR, LRPPRC, MCC, MEFV, MMACHC, MMP13, MMUT, MYBPC3, MYLK, NDUFAF6, NEB, NR0B2, NSRP1, OTOA, OTOGL, PCSK9, PKD1, POLG, PPT1, PRKAG2, PRSS1, PTCD3, PTS, RET, ROR2, RPGRIP1, SCN5A, SHANK3, SLC12A1, SLC12A3, SLC17A9, SLC25A13, SLC26A4, SLC38A8, SMPD1, SPATA7, SPINK5, SRD5A2, TGM1, TH, TNFRSF13B, TRAPPC9, TUBB1, USH2A, WWOX
Column: mmc6.xlsx-Sheet1-Unnamed_1

Genes (80): ABCA1, ABCA4, ACADS, ADA2, AFG2A, AGA, ALOXE3, ATP6V0A4, B4GALT7, BBS4, BSCL2, CCNO, CDH23, CEP112, CNGA1, COL7A1, DMGDH, DNMBP, DYSF, ETFDH, EYS, FBXL4, FLG, FMO3, GALNS, GATA4, GFM1, GJB2, GJB3, GLA, GLDC, GPNMB, HADHA, HOGA1, KASH5, KCNQ1, LDLR, LRPPRC, MCC, MEFV, MMACHC, MMP13, MMUT, MYBPC3, MYLK, NDUFAF6, NEB, NR0B2, NSRP1, OTOA, OTOGL, PCSK9, PKD1, POLG, PPT1, PRKAG2, PRSS1, PTCD3, PTS, RET, ROR2, RPGRIP1, SCN5A, SHANK3, SLC12A1, SLC12A3, SLC17A9, SLC25A13, SLC26A4, SLC38A8, SMPD1, SPATA7, SPINK5, TGM1, TH, TNFRSF13B, TRAPPC9, TUBB1, USH2A, WWOX
Column: mmc6.xlsx-Sheet1-Unnamed_27

Genes (10): ALOXE3, CNGA1, FLG, HOGA1, NEB, NR0B2, NSRP1, OTOA, PTS, ROR2
Column: mmc7.xlsx-Sheet1-Unnamed_1

Paper: PMC10878856
